Paper: PMC7456846
Source: Rummagene, which extracts columns of genes from supplementary tables. Genes are given as human symbols even where the study used another organism, and not in the table's order.

Column: Data_Sheet_1.docx-0-number
Caption: patients with TSCC. The main clinical characteristics of the enrolled patients are summarized in **Supplementary Table 1**  Click here for additional data file
Genes (5): C4A, C5, C3, C2, C6

Column: fonc-10-01421.nxml--TF_symbol
Caption: were used to identify 33 overlapping mRNAs (i.e., overlapping mRNA in triplets and DEGs; **Table 3**)  Intersecting mRNAs between mRNA in triplets and DEGsFBLIM1, ACTN1, MYO1BGPR68FABP5DDX60, HELZ2, IFIH1HSPB3MYO1BITGA3, PYGLGAMTACP5TNCS100A12SLC7A5SORBS1AMOT, SLC2A4, DEPTOR, ADH1C, ACTN1TRIM55, LIMCH1ACTN1ATP1A2ZNF106MLXIPLSLC25A4XIRP1CDH3, MYO1B, SLC7A5, ACTN1S100A12, PDZK1IP1USP13PYGLLIMCH1ASB16CPA4
Genes (24): MED12, E2F1, CEBPA, NFKB1, PPARGC1A, RARA, ESR2, AR, SMAD2, REST, EP300, SMARCA4, E2F4, E2F6, MYC, ZNF711, TFAP2C, SMARCC1, TAF1, NFYB, SMAD4, TCF7L2, ERG, STAT1

Column: fonc-10-01421.nxml--Gene_symbol
Genes (21): SORBS1, CPA4, ZNF106, ACTN1, GPR68, USP13, ASB16, SLC25A4, ACP5, ATP1A2, XIRP1, PYGL, MLXIPL, MYO1B, S100A12, SLC7A5, LIMCH1, TNC, FABP5, HSPB3, GAMT
